Paper: PMC12082684
Gene lists read by software from the paper's tables and supplementary files (Rummagene). Names were converted to human gene symbols, whatever the organism studied; row order is not kept.

Column: NIHMS2076719-supplement-1.pdf-0-Gene_name
Genes (22): ACAN CCKBR CDX2 COL3A1 DIO2 ERVFRD-1 ERVW-1 FSTL3 GATA2 GCM1 HLA-G ISM2 LUM MRGPRX1 NANOG NOTUM POU5F1 PRR9 SDC1 SNAI2 TEAD4 TP63

Column: NIHMS2076719-supplement-6.xlsx-HAND1_peaks-Entrez_ID; NIHMS2076719-supplement-6.xlsx-HAND1_bound_LTR2B-Entrez_ID; NIHMS2076719-supplement-6.xlsx-HAND1_bound_LTR2B-Gene_Name
Genes (19): ACTC1 ADCY10 ANKS1A C1orf115 CNTNAP2 DHRS7B ERVH48-1 FUT8 HTR1E OR2B11 OR5H1 P2RY6 POLD3 PTCHD1 RAB11A SAMD3 VIPR2 ZNF626 ZNF83
